Paper: PMC4907366
Gene lists read by software from the paper's tables and supplementary files (Rummagene). Names were converted to human gene symbols, whatever the organism studied; row order is not kept.

Column: v1.xml-Table_2-Gene
Genes (115): ABCC9, ACAD9, ACADM, ACADS, ACADVL, ACTC1, ACTN2, AKAP9, ANK2, ANKRD1, BAG3, CACNA1C, CACNA2D1, CACNB2, CALM1, CALM2, CALR3, CASQ2, CAV3, CPT1A, CPT2, CRYAB, CSRP3, CTF1, DES, DMD, DSC2, DSG2, DSP, EMD, ETFA, ETFB, ETFDH, EYA4, FHL2, FKTN, FXN, GATA4, GATAD1, GLA, GLUD1, GPD1L, HADH, HADHA, HADHB, HCN4, HMGCL, HMGCS2, HSD17B10, ILK, JAG1, JPH2, JUP, KCNA1, KCND3, KCNE1, KCNE2, KCNE3, KCNH2, KCNJ2, KCNJ5, KCNJ8, KCNQ1, LAMA4, LAMP2, LMNA, MYBPC3, MYH6, MYH7, MYL2, MYL3, MYLK2, MYOM1, MYOZ2, MYPN, NEBL, NEXN, NKX2-5, PDLIM3, PKP2, PLN, PPARG, PRKAG2, PSEN1, PSEN2, PTPN11, RAF1, RANGRF, RBM20, RYR2, SCN1A, SCN1B, SCN3B, SCN4B, SCN5A, SCN8A, SGCD, SLC22A5, SLC25A20, SNTA1, TBX1, TBX5, TCAP, TGFB3, TMEM43, TMPO, TNNC1, TNNI3, TNNT2, TPM1, TRDN, TTN, TTR, TXNRD2, VCL
